Paper: PMC12117963
Gene lists read by software from the paper's tables and supplementary files (Rummagene). Names were converted to human gene symbols, whatever the organism studied; row order is not kept.

Column: 40001_2025_2692_MOESM1_ESM.xlsx-Sheet1-Table_S1_The_list_of_DCM_HCM_and_LVNC-related_genes
Genes (241): TPM1, ALPK3, MGME1, TNNI3, PLEKHM2, AGK, KCNA5, TMEM70, DOLK, PRKAG2, GATA4, ELAC2, TTR, PGM1, POU1F1, SCNN1G, TXNRD2, SGCG, KCNH2, NKX2-5, TGFB3, MAP2K1, GJA5, ACAD9, GBE1, DSC2, CAVIN4, ALG6, CSRP3, TNNC1, LZTR1, DPM3, MYH7, SCARB2, ACTA1, PRDM16, PLN, PTPN11, PSEN2, BIN1, CCDC78, MYPN, SHOC2, CHKB, DNM2, FOXD4, FLNC, PKP2, MTCP1, CTNNA3, MYL2, POMT1, TMEM43, ACTN2, CALR3, DSG2, MYOZ1, MAP2K2, SOS1, MTO1, RBCK1, EYA4, MIB1, NFKB1, HSPB6, SDHA, ACAD8, ERBB3, AGL, FHOD3, MYH6, TTN, ILK, ANO5, GATA6, HJV, CTF1, NOS1AP, CPT2, RET, FKTN, SCN5A, ISCU, LAMA2, LMNA, GTPBP3, DTNA, DSG3, FHL2, FHL1, GUSB, FXN, GNPTAB, KLF5, OBSCN, MYOM1, MYL3, TSFM, CASQ2, SLC22A5, MRPS22, VCL, GLA, BAG3, MEGF10, XPNPEP3, DMPK, HFE, SYNE1, GATAD1, ABLIM1, CRYAB, LAMP2, CFL2, SYNM, PNPLA2, SRL, DES, GNE, RAF1, TNNT2, XRCC4, ITGB4, HNRNPA1, PABPN1, ITPA, DAG1, ANKRD1, TERT, BRAF, JPH2, RIT1, DNAJC19, PDLIM3, SLC25A20, SELENON, ACADVL, TMPO, SKI, VCP, NF1, NEXN, ATP5F1D, BRCC3, TRDN, SOD2, PSEN1, CACNA1C, SLC25A4, RRAGC, DSP, HNRNPA2B1, MYH2, ANK2, NPPA, HADHA, MYOT, ACTC1, SCO2, MYH7B, TCF21, LAMA4, NEB, GLB1, SCNN1B, KLHL9, NRAS, FBN1, ALMS1, KCND3, KANK2, DMD, TBX5, NEBL, TNNI3K, ADSS1, AARS2, KLHL24, MED12, RYR2, MYBPC3, COX15, HADH, MSTN, LDB3, HADHB, GATA5, GAA, SGCA, XK, BOLA3, SCN10A, LRRC10, KCNQ1, MYBPC1, FKRP, EMD, HOPX, ADCY5, KRAS, CPT1A, NAA10, MYF6, HCN4, MYLK2, ITGA6, FOXRED1, DYSF, ISL1, DPP6, TBX20, SGCD, MIPEP, PKD2, UBR1, TPM3, TCAP, CALM1, SYNE2, JUP, PPP1R13L, POLG, KCNJ8, HRAS, EPG5, MTM1, RBM20, KBTBD13, ABCC9, SURF1, PLEC, CAV3, ZBTB17, SGCB, ITGB1BP2, CAVIN1, GJA1, MYOZ2, RANGRF, ABCC6, CHRM2

Column: 40001_2025_2692_MOESM1_ESM.xlsx-Sheet1-Unnamed_1
Genes (482): SCO2, SPEG, HSPB7, LPL, PSEN1, BRCA1, OPA3, GCOM1, KCNE1, SGCD, PDK1, POSTN, PRMT1, GRK2, IL17A, EGFR, SDHAF1, DNM1L, NR3C2, JARID2, TNNI3K, ADCYAP1, MYBPC3, STAT3, MYLK, MEF2A, ARC, RGCC, NFKB1, OSM, TLN1, FXN, HSP90AA1, UTRN, PLEKHM2, CSF3, ABRA, ILK, DOLK, CEP85L, HSPA4, YAP1, NEBL, RENBP, PPARG, SYNE1, OBSCN, BAX, ADAM17, TMPO, PPP1R13L, DNAJC6, LGALS3, PIK3CG, LAMB3, MICA, GJA1, CENPF, NIF3L1, PSEN2, RAB1A, ALPK3, CA8, LAMC2, S100A1, ATP6V1G2, RTN4, PPCS, MME, RNF111, COMP, DSG2, ADRA2C, CHRM2, MRGPRD, SPG7, ELAC2, ARHGEF5, ERBB2, CBLL2, SGCA, ADORA1, MYH6, PPP3CA, HADHA, DNAJC19, AGTR1, MIPEP, CCR4, GRK5, RBM45, IFIH1, LAMP2, ZBTB17, RRM2B, SKI, TNFRSF1B, ADIPOQ, VASP, WNT5A, ADSS1, LHCGR, CXCR3, TAX1BP3, CASZ1, TGFB1, HJV, SDHA, MARCKSL1, CDKN1B, TUBB, HLA-DQB1, ACAD9, ERBIN, ABCC9, IL6, TLR7, HAMP, DNAJA3, HSPA1B, KLHL24, SLMAP, CXCR4, MGME1, FBXO32, PDLIM3, MYH7, ABCB1, EDN1, TLR4, WDR12, CAMP, GAB1, TRNP1, LMNA, REN, HADH, GATAD1, TJP1, NPPB, KAT6B, MT-CO1, CAVIN4, LAMA4, GJA5, NOS3, TNNI3, CSRNP1, LRG1, ITGA7, GNAQ, MMP8, EEF1A2, CHD7, EYA4, HMGCL, GSN, HSPB6, PCYT1A, NDUFB8, MED1, SELENON, ADD2, ISG20, ELMO1, COX7A1, PDLIM5, CTSV, PPARGC1A, RBCK1, NDUFB11, DNTT, FXR1, SYNE2, LRRC10, ARR3, GATA4, YME1L1, TNF, ACAD8, MT-ND4, IL10, TPM3, POLG, RND3, AGT, TNFRSF12A, PPP1R2C, PRDM16, SCARB2, TCF7L2, DAPK2, GCH1, HLA-DRB1, CALR, GH1, ITPA, HOPX, IFNB1, XK, DMD, LMO7, PDK4, TNFRSF11B, HLA-G, ADCY5, ISL1, IL2RA, JUP, SLC2A4, RPS6KB1, RERE, MTM1, CTSB, MT-ATP6, CPT2, NOTCH4, DENR, CXCL12, TIMP2, FOXD4, AGTR2, IL18, RUNX1, REST, ATM, ADRB2, ALMS1, LIMS2, NCAPH2, MYZAP, AKT1, TNFSF10, MYH7B, DSP, FASN, CASP3, EMD, ANO5, NEXN, UCP1, HADHB, MYOCD, LTBP2, RBM24, CRYAB, NPPA, NKX2-5, ITGB1BP2, BTNL2, ESR1, MINDY3, CTNNA3, GABRD, SRF, UFL1, PRKCE, E2F6, DPM3, SCN5A, SYNM, F3, PKP2, PPARA, PIK3CB, ANKRD11, TLN2, SLC25A5, RAC1, SOD2, PTPN11, CAP2, TMEM43, MYBPC1, PRKCA, HRC, TAC1, NOL3, MMP14, SGSM3, TLR3, HCCS, CTLA4, WWP2, COL7A1, AXL, RBM20, UFM1, HAND2, MTPN, ESRRB, PRPF6, NLRP1, CDH2, PLA2G7, IL17D, ACTA1, CHKB, ALDH2, MYBPC2, MC4R, SCN1A, FLNC, CASP8, IL5, MDM4, CTNNB1, MAS1, MFGE8, SURF1, EDNRB, VCL, HAND1, CD40LG, NDUFS2, ACADVL, DHX16, DNAJB1, TBX5, IL22, TIMP4, SLC25A4, IER3, ATP5F1D, IL7R, IGF1, PDCD1, KDR, TAF1A, COX7B, TBX20, MYDGF, MT-ND5, ACE, LAMA3, FASLG, PRKN, GFAP, TUFM, TNNC1, ANKRD1, PTGER4, TSFM, NDUFAF3, AXIN2, PLN, HACD1, LPP, TRIM13, ELP1, ACTB, NDUFAB1, CTSL, ZKSCAN4, GPX1, BDH1, MUC2, TIMP1, IL4, TRPV2, MMRN1, MUL1, NR2F2, CASP9, MT-ND2, HAVCR1, NR1I3, MMP9, NOS1, CD40, ATN1, FKRP, LDHA, SLC22A5, CELF1, GLB1, CCL2, TP53, RYR1, HPRT1, MT-ND6, PRKAR1A, BMI1, BCL2L1, LTBP4, CD34, CXADR, TMOD1, ITGB1, PIK3CD, ACTC1, MMP3, BECN1, NCAM1, MMP1, MAP3K20, DES, CD36, SLC12A2, PHC1, KCNN3, NRAP, TGM2, TPM1, BCL2, HRH2, TERT, TNNT2, LDB3, ACTN2, ADRB1, LAMA2, KCNAB2, NCOA6, SERPINE1, TCAP, SLC2A10, RXRA, SLC6A2, LMOD2, CXCL1, FN1, TEAD1, CSRP3, AHSG, MYH14, PGM1, DDR1, GRK3, RAF1, HSPD1, TOR1AIP1, SPP1, TPM2, SIK1, SLC8A1, NMU, SDHD, BAG3, JPH2, MYL2, SNAI1, MYPN, IL27, SHBG, MT-ND3, MYOZ2, BOLA3, CNN1, HFE, CRMP1, EDNRA, TTN, TWNK, MT-ND1, CCN2, CYP2E1, ATP5MK, FHL2, MDH1, DAG1, FAS, POLG2, PIK3CA, DICER1, POMT2, DLL1, AR, TXNRD2, NAMPT, RYR2, NOS2, PROX1, VEGFA, CAD, HGF, TIMP3, SGCB, CASR, FKTN, EPG5, IL18BP

Column: 40001_2025_2692_MOESM1_ESM.xlsx-Sheet1-Unnamed_2
Genes (296): TCAP, ANKRD1, FHL1, ABCC6, MEST, NEBL, KDM5D, MBL2, MRPL3, XIRP1, LMNA, MTFMT, GNPTAB, RBM20, NRAS, POMT2, EZH2, SCO2, DTNA, TOP3A, SLC25A3, TPM1, RXRA, MYO18B, MAP2K2, HSD17B10, MT-ND1, PDLIM3, PEX7, ANKS6, PYGL, FLAD1, NOTCH2, MRPL44, ACTN2, EMD, FLT1, KDM5C, PHYH, GJA1, FBN2, AGK, OGT, NAE1, TMEM70, ELAC2, TRIM54, ANG, MRTFB, CALR3, GATA4, VCL, TTN, NDUFV2, MLYCD, FBXL4, PDSS2, MTM1, CASQ2, COQ9, TMEM43, TRIM55, ALPK3, MYOZ2, LDB3, SLC25A5, COQ7, ABCC9, TNNI3, PKD1, MTMR14, MT-CO3, NSD1, DSG2, PKP4, SCRIB, ACTA1, GJB2, SOS1, MTO1, RYR2, JARID2, MIB1, MYBPC3, PMP22, CACNA2D1, JUP, FGFR2, SPRED1, DAAM1, TBX1, PRKAR1A, DMD, COL3A1, MYOM1, TET2, MYH7, PDSS1, RLF, COA3, FBN1, KLHL26, SHOC2, TANGO2, COQ4, RANGRF, SYNE2, HCCS, CSRP3, GTPBP3, LZTR1, PPP1CB, MRAS, MAP2K1, DES, PKP2, YWHAE, ACADVL, COX6A2, MYH6, ADAM17, SRI, TBX5, SOS2, CLN3, COX15, SPEG, RIT1, PREPL, SYNE1, SLC25A4, BMPR1A, COA5, KMT2D, PTEN, AARS2, ETFB, PNN, GARS1, MIPEP, NNT, LRP2, TRIM37, FLNC, DNM1L, FOXRED1, VANGL2, CYP11B1, ATP5F1A, PRDM16, CAVIN4, ETFDH, INO80, SUCLG1, GAA, TSFM, COX8A, CRYAB, PDE2A, MT-ATP8, FLNA, ARFGEF2, TMPO, TNNT2, COQ8A, OBSCN, TRIM63, NDUFS2, HFE, MT-CYB, KCNE1, AGPAT2, CRELD1, ANK2, MYO6, MIB2, NDUFAF1, FXN, NUMB, ETFA, PRF1, SMYD1, COX14, RRAS2, HMGCL, KCNH2, PLEKHM2, CACNA1C, CBL, NDUFA10, SCN5A, DSP, GLA, TGFB3, S1PR1, MYL3, DMPK, FLT3, GBE1, TNNC1, NPHP1, PLXND1, NKX2-5, FGF16, SLC39A8, APOA1, COX6B1, PKD2, JPH2, KCNJ2, SMC1A, SLC22A5, TET3, RAF1, ADAMTS9, NDUFS8, HCN4, VARS2, KLF10, KRAS, NEXN, NUMBL, TTR, MT-CO1, COA6, NDUFA11, SGCD, KCNQ1, TXNRD2, CNBP, COQ2, PMPCA, MTHFR, OPA1, NOTCH1, PSEN1, LRRC39, DNAJC19, BRAF, AGL, HEY2, PRKAG2, COL4A1, SDHD, MYL2, KCNE3, POU4F1, DOLK, SEMA3E, RPS6KA3, LAMP2, SLC25A20, TAFAZZIN, SDHA, TRPM4, FKBP1A, CAV3, NONO, MT-ATP6, NALCN, PTPN11, FKTN, ATP5F1E, MYH7B, PLN, HRAS, COX4I1, PLEC, CTNNA3, TBX20, EYA4, NDUFB11, MMACHC, MEF2A, FHL2, MYPN, GLB1, CASZ1, GUSB, COX10, MTUS1, NCOA3, LAMA4, BAG3, COX7B, XPNPEP3, BMP10, MYLK2, DSC2, HADHB, CAPN3, KCNE2, ACTC1, MT-CO2, ACAD9, BSCL2

Column: 40001_2025_2692_MOESM1_ESM.xlsx-Sheet1-Unnamed_3
Genes (531): RPS6, CYP11B2, BOLA3, EDN2, CPT1A, HSP90AA1, GAPDH, SYK, DES, HMBS, ELN, NEK8, BAG3, TNNC2, PRDM16, MT-ND2, RGS3, BSCL2, MYL3, INS-IGF2, IKBKE, IGF1R, SYNE1, CNTN3, XRCC2, PRKCH, HFE, FXN, TAPT1, PKP2, FANCM, KAT8, PPIG, IGFBP1, ALPK3, TIMMDC1, IARS2, MRPS22, PPP1CB, TXN, NDUFA13, SDHB, PIK3CD, LAMP2, KLHL24, MC2R, NDUFAF1, CEP85L, PRKAA1, IL18, DPP6, TTR, SUFU, P2RX7, ZNF80, BCL2, FERMT2, CASR, MYL1, BRCA1, TPI1, ECHS1, GTF2I, SET, IFIH1, MUC16, ESRRG, MIB1, PIK3CA, CBLL2, COL1A1, KCNQ1, TBX20, FANCB, ADAR, ACTB, TPM1, MAPK3, NDUFA6, PRKN, YWHAE, EMD, MYLK, MYL2, ATAD3A, CAVIN1, COL1A2, NDUFS6, PCSK9, VCL, LIPT1, FTO, MLYCD, MYBPC2, NDUFAF4, RNASE3, HLA-A, NDUFS8, PMM2, MUL1, NME1, INS, PEPD, RBM20, TLR4, MYBPH, RFC2, SULT1E1, TRIM55, RETN, E2F1, COL4A1, NDUFB10, COXFA4, TP53, GZMB, NDUFAF2, PLEKHM2, RASSF1, TGFB1, FANCI, CLIP2, RMDN2, SLC5A1, COX7B, HIF1A, ATP6V1A, MT-ND4, NDUFAF6, GTF2IRD1, NR3C1, FANCD2, NUBPL, LMOD2, FLNC, ACE2, CAB39, TACO1, SDHA, PLA2G7, XIRP2, PET100, MARCKSL1, FKTN, ESR1, NDUFA9, NPPB, SCN5A, MTO1, LZTR1, MT-ND5, BRIP1, ALG1, FANCL, SLC25A3, VEGFA, GLB1, VPS11, CASQ2, SI, TPM2, S100A4, NDUFV1, CASZ1, PIK3C3, WASF1, NOTCH1, TUBA1B, HLA-DPB1, TFPI, KARS1, MT-CYB, MYOCD, NEXN, HLA-C, MMP9, VPS13A, MAP2K2, STK11, ELAVL2, MRPL3, CALCR, AGTR1, YY1, PRDM6, RAD51C, RNASEH2A, VPS33A, HCCS, ACADL, CMA1, ABO, MXD1, SURF1, SNTA1, MAD2L2, CELF2, FASTKD2, SMUG1, CAV1, RAF1, KMT2A, MYBPC1, COPS5, KLF10, NOS3, FAH, HMOX1, TNNC1, RMDN3, PIK3CG, FASN, OBSCN, MEOX1, EIF2AK3, MRAP, HADHA, MYL12A, NAGA, FZD1, CSRP3, SLC2A10, NKX2-5, IGFBP3, NRAS, FANCC, HSD17B10, CLCN3, MRPS14, LIMK1, LDB3, VARS2, CD59, NDUFAF5, PPARG, TTN, TBL2, GATA4, TBCA, MEF2A, TTPA, AGTR2, IMMT, NDUFS4, NDUFS7, ACTC1, SLC33A1, MRPL44, UBE2T, NOL3, OPA1, TNNT2, MYL9, CTNNA3, NDUFB9, MYL7, RING1, KRAS, MYL4, MYPN, CACNB2, TCAP, ACTA2, CALR, ACACA, DTNA, CASP3, PALB2, DSP, SOS1, NDUFAF3, TNF, PDHA1, IGF2, AR, PLN, NDUFB3, AGK, MAPK8IP3, RORC, BCS1L, NOS1AP, TNFRSF11B, SMC1A, REN, STAR, BDNF, ATP5F1E, COX10, ZNF418, MSTN, TRPC1, EDN1, MT-ATP6, HRAS, COG7, TNNI3, LUM, NDUFS3, RMDN1, MFAP1, MT-ND6, RNASEH2B, MYBPC3, RPL36A-HNRNPH2, GNAS, AVP, TIMP2, SCD5, TRPM3, GDF15, ATP2A2, MT-ND3, ATM, PKD1, PDLIM5, CA8, SRI, ACAD9, COQ2, FHL1, NOS1, MT-ND1, MAPK7, MTPN, MYLK2, CYP2C9, MLX, RNASEH2C, NMNAT2, ERCC4, PLEC, PMPCA, SLX4, FANCF, MRAS, MAP2K1, SAMHD1, MT-CO3, PRKAG2, GTPBP3, POMC, LGALS3, APRT, LDLR, DLD, GFI1, AKAP9, SLC25A4, MUC2, PRH2, NDUFA2, ITGB1BP2, MAP3K11, SARDH, MT-CO2, NPTX2, MT-CO1, CALR3, ABCC9, NDUFA1, TXNRD2, COX15, NEBL, GNPTAB, SLC19A3, PRMT1, NDUFB11, BRCA2, EPHB2, CRYAB, MYC, PVALB, FOXRED1, MYH7B, CCN1, QRSL1, INSR, FANCG, ANKRD1, FANCE, RIT1, RFWD3, IARS1, CCDC47, FBN1, DSG2, CACNA1C, CCL11, SLC6A4, KCNJ8, NDUFA10, ACTA1, CAV3, HDAC2, AKT1, SGCD, ATPAF2, COX14, NDUFA11, PTPN11, HEY2, BRAF, GAA, CRP, CRTC1, IL10, BMS1, CAPN2, FSD1L, NONO, HCN4, HTATIP2, NR4A3, SCN10A, SDHD, SLC39A8, TMEM43, SLC31A1, TRIM63, FHOD3, MEF2C, ADRB1, PPARGC1A, NF1, SLC30A10, PTTG1, SYBU, DTNB, AGT, TSC1, COA5, MYOM1, SYNE2, KDM4A, ARSD, NPPA, NR3C2, COX6B1, THY1, STAT3, MYH7, VWF, MTOR, XIRP1, NPR1, GPR101, FHL2, NDUFV2, AIP, GLA, NDUFA12, HTR2B, TREX1, TMEM70, HSPB1, AARS2, BAZ1B, NDUFB8, NDUFS1, SDHAF1, LMNA, APLN, PRH1, ACADVL, SCD, ICAM1, RCAN1, MAPK1, PIK3CB, CHD1L, CD36, JPH2, AGPAT2, PELI1, ADAM22, SMYD1, SCO1, LIAS, FANCA, ADM, MYOZ2, IDH2, RAD51, HADH, HSPD1, CELF1, MTFMT, MGAM, SUCLG1, MYH14, PDLIM3, COL18A1, TMPO, HSPA2, TPM3, GJA1, SHOC2, NDUFS2, DMPK, MINDY3, NNT, COX20, SMARCA4, COX8A, MMP2, TMEM126B, SLC9A1, NRAP, ACE, LYVE1, COA6, SCO2, IGF1, ACTN2, HLA-B, SLC6A8, FZD5, FOS, FSD1, RYR2, ELAC2, PRB1, IL12B, MIPEP, MYL12B, MYH6, CCL19, GDF11, COA8, SLC22A5
